Gene lists read by software from the paper's tables and supplementary files (Rummagene). Names were converted to human gene symbols, whatever the organism studied; row order is not kept.

Genes (13): ATP1B4, CHAT, CNTNAP4, DCN, FGF8, FOXH1, MMP9, P2RY6, PRPH, RGL3, SERPINB7, TFAP2B, VTCN1
Column: main.nxml-Table_1-Variant_HCM

Genes (15): CFAP74, CRABP1, ELN, FAM124B, GARIN1B, GRIA2, GYPE, HOXA5, HOXC4, NRN1, OGN, PENK, TBX15, TFAP2B, TPO
Column: main.nxml-Table_1-Top_up_regulated_genes

Genes (18): CCDC60, CHAT, CRIPTO, CTSF, DCN, FOXH1, KLF1, LMX1A, MS4A6A, MYL1, PRPH, RGL3, SHISA3, SNCB, SPMIP5, SPN, WNT3A, ZIC1
Column: main.nxml-Table_1-Top_down_regulated_genes

Genes (14): ANKRD34C, ASPN, CBLIF, CHCHD2, CTSE, CXCL5, DUSP13B, IL33, LHX8, OGN, RPS4Y1, TRIM4, UNC5D, ZIC1
Column: main.nxml-Table_1-Variant_DCM

Paper: PMC12663735
